Paper: PMC9912016
Gene lists read by software from the paper's tables and supplementary files (Rummagene). Names were converted to human gene symbols, whatever the organism studied; row order is not kept.

Column: v1.xml-Table_2-Unnamed_0
Genes (9): BDNF MAPT SERPINI1 ADAM10 CAMK2A GAP43 BACE1 APP ACHE
